Paper: PMC13753672 (part 55 of 61)
Source: Rummagene, which extracts columns of genes from supplementary tables. Genes are given as human symbols even where the study used another organism, and not in the table's order.

Column: PTR-40-6154-s001.xlsx-Sheet1-Unnamed_190
Genes (1230): ATP6V1F, NDUFAF6, AUP1, RNF187, RPL19, FNIP2, IL1A, EPHX2, TMEM192, CASKIN1, SLC25A44, FLNB, KCNK15, SLC41A3, SLC39A6, MPV17L2, RPL37A, TCF7, CDPF1, DERPC, JOSD1, TTN, HSPA1B, IPMK, RPS20, WTIP, SLC2A1, H3C11, CAMK2A, TLR4, TIMM13, RRAGC, RIT1, CORO1B, GTPBP1, DNAJB13, MRPL38, HNRNPC, SLC43A2, TAPBPL, HGH1, KLF10, RBBP4, SGPL1, PDSS2, TSHZ1, C2CD2, PROCR, UVRAG, TIMP4, SLC20A1, NID1, MRPL34, ARRDC4, TMEM214, ALAS1, CMKLR1, BCAR3, TRIM27, PSMC2, CMSS1, PIR, SH3TC1, HMGCL, ATG101, WDR89, VPS51, POMGNT2, CARD14, KCTD13, OSER1, ETHE1, NR1D2, RPL10, MYD88, SYN1, CTDP1, SEMA4D, WDR93, RPS6KA1, SERPINA9, NHP2, NEU1, ATP9A, AQP3, BAD, ANGPT4, CBR1, NPHS1, NOP53, A4GALT, LIPA, CCR7, RITA1, FTH1, SDHAF1, GRPEL2, SPR, SPHK1, ANGPT2, NIP7, LRRC41, IMMP2L, WDR45B, RND2, SLC7A11, H4C8, GRINA, RPL18, LAMC2, HMGA1, AKT1S1, IMPDH2, HYAL1, BBLN, IL17RC, SDHD, CCDC117, MOCOS, BMP6, SORD, COPRS, KPNA1, CTSD, SPTBN4, ENDOG, BIN3, ECSIT, RHOV, CTSW, TPD52, MED17, FXR2, HACD3, VWA3A, RUSC2, TIMM50, TOMM20, PIP5K1A, GADD45A, CHAF1B, PDK4, ME1, HSPBP1, PEBP1, SLPI, COA6, FAF1, H2BC14, MYO16, VPS37B, KLHL21, MCRIP2, FAIM2, ZXDC, THAP4, SLC19A2, SLC61A1, LYPD6B, SH3BP2, COX7A2L, TALDO1, RPL39, TBCEL, LGALS8, NIM1K, SLC35F6, UBL7, GSTA5, POLR1D, NQO1, P2RY2, TYMP, RIPK4, SLC17A5, RPLP2, PIM3, MRPS6, EPDR1, IL33R, MAMDC2, TRIM63, PSMB4, SQOR, HTRA1, SPEF1, GSTA2, IL12RB1, C2CD2L, MVB12A, TGFB1, PVR, SEPHS2, BAG2, GLRB, ZBTB2, NUBPL, TMEM268, PDXP, UBA52, YPEL5, ASGR1, DENND5B, EIF2B4, TAF6L, TRMT1, CTSK, RAP1GAP, MCAT, PEX11A, MRPL12, CCDC86, PGRMC1, OAZ1, WBP2, ALKBH2, HSPA4L, MFSD12, GDF15, GRHL2, HEBP1, GCH1, TBL3, TEAD4, SLC5A6, LEMD2, LRP10, TMEM231, TXNL4A, DHDDS, MLYCD, PLIN4, QSOX1, ARIH2, RPS3, CILK1, ETS2, VOPP1, RPLP0, RHPN2, EID2, TSPAN5, NHLRC3, FBXO32, CCT7, ADRM1, SLC39A4, IDE, PRG2, MYL11, ACSBG1, ABHD14A, PARVB, EMILIN2, RPL35A, TSKU, MEX3D, GSTA4, SLCO4A1, BRI3BP, GALNS, LAMC3, RPS25, SNTA1, ABHD4, MARK4, LIPE, KCNAB2, ANO10, GSDMA, COLEC11, EEF1G, RPS16, NRXN2, ANKRD33B, SRMS, ALB, PRUNE1, PLBD2, USP3, AK4, ASCL3, OPTN, CCT2, DNAJA4, GADD45GIP1, CYSTM1, NR1H2, PIP4P2, SEMA6C, SLC22A23, GDPD1, MFSD6, HMGXB3, GSTO1, RPS21, TESK1, MIF, CLCN7, ZNF394, METRNL, CFAP161, PTRH1, NUDT16L1, KANSL2, NEURL3, CREG1, RHOBTB2, TIMM10, ACKR2, PHF7, MRPL45, UTP14A, CEBPA, POLR1A, KCNN1, DUSP2, DDRGK1, CALR3, UQCRC1, CD63, JADE3, TTLL7, FOSL1, RDM1, EIF3F, MMP2, PLEKHF2, OLFM1, FGF21, ITGB7, CD300A, LGR6, VNN1, JTB, SND1, ATP6V1D, MRPL11, GIPC2, CSTB, NLN, CLTA, VASH2, SLC7A14, PSMA5, PSMB8, NAGPA, NOS2, PSAP, NAGLU, PHKG1, LAMP2, INSL6, TMEM256, IGSF8, SLC6A9, RHOQ, CDK2AP2, ZC3HC1, CD68, XPC, RPL29, RRN3, HOXB4, SRXN1, SLC35H1, MIEN1, PRDX6, PLET1, RPL22L1, NXT1, MGST1, WHAMM, CCNO, YRDC, FAM234A, ANKMY1, SAYSD1, PIP4K2A, SERPINE1, UBTD1, RETREG2, MICU1, TECTA, IL4R, FCGRT, PHOSPHO2, SMG8, NFKBIB, BAP1, SAP30, DBP, GBE1, DDX41, ORMDL3, TRIM62, KRT17, PDE4D, TLCD2, MFGE8, APBA3, DLL4, NKAIN1, PRSS16, ATP8B4, FTL, PTGS2, ZFAND5, TYRO3, MAFF, PLXDC1, TNFSF9, PACC1, ORM2, NR1I3, RRAGA, AMPD3, RPS5, WRAP73, WDR62, SLC22A5, VAT1, LEPR, ATG4B, DCTPP1, CNDP2, TOR2A, HIGD2A, RABAC1, RPL3, PDXK, ZFTRAF1, RPS19, EIF3D, MINDY1, CNPY3, RNF115, RPL13, IL2RB, LRRC24, ILRUN, RDH13, SYNGR1, TKT, SLC8B1, GLB1, SEC24D, MBP, SLC26A6, DUSP4, TMCO4, DDX54, DYM, SLC39A11, QRSL1, PRRT3, TMEM63C, BID, IPO5, ZDHHC14, MARCKSL1, ADPRM, PLD3, CLN5, PTCD1, INPP5A, TXNRD3, AHCYL2, NCKIPSD, ACP7, LAYN, ZXDA, RPS9, NYX, CACNB3, UBAP1, EPHX1, EHD1, CLPP, RNASEH2A, PEPD, ELFN1, UBE2T, TLE1, CASP1, PIK3R5, SLC25A19, ACBD6, BIN1, FAM174C, GALC, GSTP1, AIG1, IMP3, ALOXE3, MPEG1, ABHD12, NFATC2IP, ECH1, TIMM29, DUSP16, PDCD2, ALG1, CHCHD1, TRIM37, GLMP, SLC1A2, KLHL38, ZKSCAN5, RPS19BP1, TRNP1, ACAA2, SERP1, ALDOA, RAB31, BLVRB, GSR, MMD, GP1BA, CCDC63, PIM1, MROH1, ACY1, CITED1, SLC11A2, PLEKHO1, CLBA1, ALKBH5, RPS14, BCAS3, CPT1A, MACROD1, IKBKG, RNH1, RPS27, RUSC1, FCSK, RAB5IF, IL27RA, BDKRB1, TTC39C, MACIR, CRELD2, SPG21, SIX4, RPS13, RPA1, HEXB, IFITM10, MRPL16, DUSP3, PES1, SCO2, PLCB2, PRKAR1B, TSPAN11, BRI3, GPR137B, GALM, PTGDS, EEF1A1, JAKMIP3, CTNNB1, CPLX1, AMFR, ORAI1, WNT9A, SIRT3, WDTC1, COG4, CMTR2, RBM42, ERCC8, ATP6V1C1, ITGB2, H4C4, RPL36, SLC10A3, TMEM132B, ATP8B3, GGA2, LGALS3, TCTN3, TMEM179, HYAL3, UAP1L1, PLIN3, TRAPPC2L, AP2A1, EIF3G, ENPP2, NECTIN1, SASH1, LRRC14B, RPL27A, AVL9, ENTPD5, GPX4, NCAN, ULK1, YKT6, SBK1, SIN3B, VRK2, TBC1D17, USP50, SLC66A1, GET3, TPGS1, PSMB5, ADGRA1, CFAP300, CHCHD10, ERO1B, TOLLIP, LGMN, TBC1D2, NR2C2AP, PDCD7, MRPL2, SAT1, HSPA8, NDUFS7, GPRIN2, UROD, ATP8A2, UBAC2, IFI30, ZFAND2A, EIF1, AZIN1, GSTA3, LAPTM4B, MYDGF, SHKBP1, HDAC6, HSCB, MSANTD3, PTGIR, CCL8, DHX35, DUSP18, HOMER3, EEF2, SNRPA1, PSMB10, CNPPD1, RPS27A, KLF5, TDRP, ACP3, GPANK1, SLC2A3, SNX30, BAG3, PADI2, MOCS1, CAPG, ABR, OPN3, TOB2, FAM13A, PHOSPHO1, NDUFA6, MRPS18B, LPO, HSPA1A, ISLR2, MYH11, MRPL43, ORMDL1, VWF, RTCB, CTNS, PDE1B, PITPNM2, PDE2A, TBC1D20, UPP1, PGAM2, PLEKHM1, PMM1, UQCRFS1, TRIM29, ABCC1, INTS5, PRR13, HSD17B4, MYRFL, MEF2B, ACSL1, EDF1, ERBB3, MOK, UQCRH, MAF1, PNPLA2, BCKDHA, NEDD4L, NAT14, CGAS, PIAS4, GABARAPL1, GCLM, ST14, GRTP1, SCARB1, UTP18, CCDC43, TMEM140, GPC1, HMOX1, GPAT4, SLC6A8, ANKRD9, TMED1, PEF1, PTGES2, RPS11, ACADL, CTSB, LSM11, IP6K3, POLR1C, AKIRIN1, TATDN2, WFDC3, ABHD8, UQCR10, CIB1, SMOX, PIGQ, SRA1, TIMM8B, DMTN, ARHGAP45, CTSZ, BRAP, PARD6G, PHAF1, LAMA3, AIFM2, NELL2, RAB34, ARHGAP22, COX5A, DEPDC7, ATF3, FBXW4, VMA12, KRT8, HSD3B7, PINK1, TUBA4A, TMT1B, ZNF496, POLR2G, SORCS2, ACOT13, CLP1, GRWD1, MFSD11, NLRX1, ABCF2, SLC1A4, DHX34, DDX28, RPS6KL1, GLS2, PTGES, GSTA1, PTTG1IP, CSHL1, ROGDI, PLA2G4A, AARSD1, CDC34, UNC45A, PTPN23, UTP15, INSYN1, CCDC124, ANGPTL2, NEO1, RASGEF1C, PCYOX1, EPOP, PLCH1, CPXM1, PLA2G6, UBE2O, BDKRB2, SLC8A2, FRMD8, CRYBG3, LY96, FANCE, FARS2, GDNF, ATP6AP2, RPL13A, SAR1B, TNS4, LURAP1, RPL41, CSRNP1, GFER, RANBP9, LYSET, CIAPIN1, CFAP298, TTC27, RNASEK, PWP2, NOP9, ASB4, RPSA, SAXO5, ZSWIM4, POR, MREG, TTLL12, RAF1, SLC11A1, DNAJB9, SLC16A11, NPC1, SLC31A1, CSRNP2, PRKCSH, WDR7, SCARB2, DNAJA2, MMP14, MEP1A, CCN5, RAB20, IL17F, GLUL, PSMD5, FLYWCH1, IER3, NUDT15, SMIM26, SMYD3, TMEM248, TNFRSF1B, VPS11, ZFPM1, CAT, ESD, SLC16A13, SAC3D1, FAM89B, DCUN1D4, TRMT6, PPP1R16B, PLAAT3, H2AZ1, TIFA, NEURL2, PDIA5, YAF2, HAGH, AQP8, RPL9, WFIKKN2, HVCN1, BOK, H2AC13, DNAJB12, ABI3, HSPH1, HTR3B, DHRS3, RPS29, PTP4A1, EIF6, ADH7, SMYD4, HEATR1, VPS72, CIPC, TINAGL1, GCLC, SH2B2, C1QBP, PGM1, RPS7, VGF, WDR81, RPLP1, ANGEL1, ZSWIM7, SNX7, SDC1, INO80B, SYT17, XDH, CSF1R, ADI1, GAA, TWNK, DESI1, ELOVL4, SLC20A2, PEX6, THEM6, CREBL2, ATP6V0D1, MAOA, PHF1, ZMYND10, RELT, TXNIP, NTMT1, PEX13, MOSPD1, NXN, BST2, FKBP4, CDCP1, TENT4B, BAG1, RENBP, MFAP3L, HSDL1, AGRP, CHRNA2, SLC48A1, RNF183, TGM3, HBP1, GTF2H4, RBM19, PSMD4, TAFA5, PLEKHM2, UBC, CCT4, DTX4, SOD1, VSIR, UNC119, PEX16, ASPSCR1, NDUFA10, AKIRIN2, PIGX, ADSS1, RBM38, MRPS34, SLC15A4, EYA1, ATP6V1H, CELSR2, SLC39A10, MRPL14, RXYLT1, RPN1, NRCAM, SLX9, LRRC59, THAP11, LARS2, PSMA3, MTTP, SMCR8, PCID2, DMRTA2, HEXA, MRPL10, RPL12, FBXO21, USP39, PRR7, AFG3L2, SDCBP2, ATP6V0B, SLC45A3, MPI, CCDC85B, FLVCR1, PLAUR, KLHL24, FAM180A, ARHGEF10L, GPN2, PSMB3, RMP64, PRDX1, PLIN2, ITGA7, ZBTB17, GPRC5A, PPP1R15A, HYOU1, DOHH, MED28, IL18RAP, LRRC47, TOM1, ABCC2, UPB1, SLC66A2, COQ5, SIL1, GSTM1, ATG13, DYRK3, CLN8, OSGIN1, GADL1, SCAND1, COQ10B, PSMB6, RPAIN, VEGFB, SPIRE1, FAM110C, RRP9, ST6GALNAC4, EFNA1, ALDH3A1, IBA57, PARN, MRPS18A, FOLR1, EIF2B5, AAR2, CISD1, MGAT4B, HPDL, RAB3IP, CBR3, TXNL1, PIWIL2, TEX2, CTSA, HKDC1, GRAP, GNS, FGFR1, LRRN4CL, N4BP3, MRGPRD, TUBB4A, UBE2G2, RACK1, TMEM38B, FRAT2, SIRAL1, NOP16, MGLL, BHLHE40, COASY, TSPO, DNAJB1, PITHD1, STX8, DOK7, SQSTM1, RPL32, TMEM158, DOCK9, ATG14, MON1A, GPATCH3, POLR2E, ALS2, MRTO4, PCGF6, SIDT2, PDCD2L, AMPD1, STEAP3, SRPRA, MARCHF10, GRB10, MFSD1, LRFN4, ATP6V1E1, DCAF12, PSCA, PGPEP1, CYB5A, CNGA3, IMMP1L, LRP8, PIP4K2C, ATP6V1B2, PAQR7, SLC40A1, RXRB, SSTR5, GOSR2, WRNIP1, NR4A3, FKBP11, TMEM38A, ITPA, DNASE2, SLC25A33, CEP76, MAP2K5, KLF11, TNFRSF12A, CRABP2, DEDD2, CD300LB, SHLD3, CADM4, GABARAPL2, NOL6, ATP5F1E, HSPB8, FGFBP1, ZC3H10, ITPRIPL2, CEBPB, ARHGEF4, SLC16A10, TUT1, CDT1, RPL8, LOXL2, PRTG, BTNL9, GYG1, ATP6V1A, MAP1LC3A, KCNB1, ADH5, NUDT8, EPS8L2, AFG2B, RPL34, MAD2L2, PSMD2, MYOM3, LARP6, TXNRD1, RBM15B, EEF1AKMT4, CAGE1, APRT, CHPF2, ITGB1BP1, SCML4, MTIF3, DNMT3L, UBR7, NLRP3, ITPKC, NAA80, MKNK2, CTSL, FUCA2, VPS18, MVP, UBXN1, CELSR1, MANF, GABARAP, DERL1, ACOX1, ZPR1, MTFR1L, DMAC2, PGD, KHK, CALR, SMYD1, PHETA1, TMEM202, PSMA7, TEAD2, PHF13, MANBA, ACADS, PLEKHB2, TBCB, HYAL2, TMEFF1, GLA, PCDHA9, RAB43, FBXO36, FLCN, ZDHHC18, ANAPC7, PPARD, FBXO2, ARFGEF2, TCIM, ATP1B3, SLC25A25, RPL28, TOR1A, ABCB6, MCRS1, ARHGAP44, HMCN2, PFKL, SRP68, ABLIM2, ALDH9A1, H2BC12, HGSNAT, ABCC4, NPLOC4, CRY1, GTF2F2, SLC35E4, LRRC8B, TMC8, PANX1, MAPKAPK2, CERS1, MRM3, PPCS, FOXD1, PSMD13, NR1D1, SGK2, MAFA, OIT3, VPS35, BAX, DUSP9

Column: PTR-40-6154-s001.xlsx-Sheet1-Unnamed_191
Genes (2154): USP34, FAM193B, KLF4, KANTR, PRND, PNN, BACH2, ZHX1, TBL1XR1, LRRN4, NIN, KLHDC8B, SFXN2, H2BC9, GPR17, CCDC66, TGFBI, TRIM6, POLQ, MECOM, PRAM1, MASTL, RSU1, METTL27, PPM1H, MDM4, LRRC39, NUF2, PKIA, ANK1, HIVEP3, CMBL, FSBP, AXDND1, DTL, THOC2, TSC22D2, CACNA1G, UBA7, AKAP12, MX1, DUSP14, PLEKHA4, SORCS1, ZNF414, CLASRP, ASPN, FAM169A, ADAM9, TDRKH, ROCK1, GLB1L, CCN4, OXSM, TNNT1, ZBTB4, PDE8B, RBMS3, STC1, IGF1R, CRAMP1, KIF5C, POLA1, TCF4, KLF7, ANKRD61, FNDC1, FLRT2, CLVS1, RFC1, GBP6, AMT, PROB1, COXFA4L2, SPACA6, STK32A, CYB5R5, COL6A3, EBF3, CNTRL, CFAP61, GDPD3, MYL6, MYO9A, MICAL3, MSANTD1, APBA1, GADD45G, SLC4A11, ADAM33, GULP1, DNAJC22, PSD3, SH3TC2, MERTK, DNAAF3, ANK3, NOPCHAP1, PPP1R42, LYRM9, SECISBP2L, PKP1, CACNB4, ID1, ZBTB20, H1-5, ESF1, GNG3, XAF1, PIPOX, ANKRD23, EOGT, ENOX1, AKNAD1, CLN3, PHLDB2, PDE5A, AKAP5, PCDHGA9, ISLR, NCBP2, TBC1D32, PCDHB11, ANKRD55, KIRREL3, SPATA13, ACBD5, PAK3, PLCD4, CHAC1, SERPINB2, SEMA3B, ZNF292, SH3BP5, ANXA9, ANKRD49, COL8A2, TOP1, RPGRIP1L, IL18, TPK1, DCLK2, CDON, CLDN2, SLC2A4, SLC16A4, TMEM230, VPS13A, KALRN, MOB3A, EFHC1, HECTD2, SIK1, LRRK2, RAPSN, DKC1, VDR, LDHAL6B, PCLAF, PGAP1, CCDC88A, NMNAT2, AP1S2, MAP3K14, PAPOLB, NBEAL1, MFAP4, NPY1R, MAPT, PRKCG, TBX15, GATA3, ADAMTS1, TRIB2, NOL8, ATAD2, LSMEM2, ONECUT2, DUSP23, DLC1, TAF1A, CWF19L2, DIAPH3, EFCAB3, KMT2E, EREG, ADRA1D, POGLUT3, NRGN, S1PR3, H1-0, TLR1, ANXA3, EML5, DHX9, PCF11, TBXA2R, GPR137C, F8, DLX1, CYP4B1, UNC13C, LUC7L3, DHRS9, CREB3L1, RUFY3, ZCCHC7, ALDH1L2, HMGCS1, SPATA1, MRPL33, SIKE1, ITGBL1, ANKRD16, CCDC141, C4A, SYN3, PGGHG, LTBP2, ADHFE1, ARAP3, SEPTIN7, SLF1, PDZD9, NEMF, CLU, MGP, KCTD9, AICDA, BDNF, PRKAB2, CCDC17, S1PR1, DISP2, JPT2, CATSPER2, COL4A6, RASA1, LRP2, PPIC, KCNRG, LIMS2, MYLK, CD46, CAST, CCDC125, LRIF1, TPM4, TFPI2, FCRLB, PHEX, PRICKLE1, FAM3C, SNAI2, GGH, TMEM130, NCKAP5, PCDHGC4, PLSCR2, CUL9, PRICKLE2, TTLL3, IL1R1, FERMT2, MAGT1, PPT1, ROCK2, FN1, FER1L6, TGFB1I1, ALG6, LCA5L, KISS1R, ACOT11, FUBP1, LRGUK, ZMAT1, PAN3, FZD1, FAR1, VPS37A, KMT2D, MBNL2, INO80, TUT4, ECE2, CIT, SRSF1, DUSP5, ZDHHC21, CDH11, PLA1A, ANXA2, CLDN19, NCALD, PPP1R1B, FBXW10, GAMT, PLXNB3, XKR5, GRAMD1B, SRSF2, CEP290, SGCD, RAB6B, CCDC90B, TNNI3, MAN1C1, WNT10B, HMGN5, PRKAG3, PIK3C2A, ATP2B3, MINDY2, CEP63, FAM13C, GPR88, SACS, ZBTB7C, TRERF1, FBLN5, HLTF, NSUN3, NUDT1, C2CD5, RPGR, S100A7A, HRH1, ZFTA, PGGT1B, SLC3A1, NCAPG, MAPK11, FXYD5, SYNM, ECM1, KLHDC8A, TSSK4, CAPN6, ATP2B4, SCN2A, PTCH2, KIF5B, SCAI, ARID4B, LPAR4, AP3B2, GGT7, PDP1, CIRBP, CRPPA, CYFIP2, CMPK2, PCOLCE, ACTG2, PCYT2, ID2, MUSTN1, RGS4, BCL11B, INHBA, DDAH1, FBLN2, TRIQK, LCTL, LAMA4, BORA, IL6, IFT88, DYNC2I1, PRRX1, H3C8, FAM124A, ZSWIM9, SLC25A35, MAGI2, LMTK3, SMC4, ABCD2, CXCL10, GBP7, STARD4, MAGI3, PLEKHH2, NBEA, SEMA3G, CARD10, CEP70, GPD1, FAR2, AJM1, ZNF445, SESN3, GPR39, CPLANE2, TNFSF18, DNASE1L2, TRMU, PALLD, MMAB, PSD4, RTEL1, HCN3, TINCR, NGLY1, COL1A1, HCFC1R1, TSPAN32, FLT1, TCEA2, KCND1, HOXA6, CHRD, RASSF2, ASH1L, AFAP1L1, ARHGAP5, LAMB3, TCEA3, STARD6, EEA1, FOXQ1, CASP4, SPC25, PNPT1, PABIR2, ATXN1, EIF2AK2, SLC26A8, FHOD3, BIRC6, NEXN, CHM, ZGRF1, LPCAT2, TUBB3, CKLF, RIF1, UGCG, NHS, TRIM39, DNM1L, COL28A1, BCO2, CEP250, CEP135, KMT5C, ABCG4, INPP5E, PDGFRL, LMNB1, SFI1, AP1S3, INVS, HSD17B7, CCDC18, RASSF4, TRPM7, UBA6, SYNPO2, THAP6, TPCN2, NPAS4, GDAP1L1, OXR1, DNASE1, ARSK, DCLRE1C, PEG10, TGFB3, CENPE, SMAD7, MSMO1, EIF5B, BICDL1, APOBR, TTC32, CCDC92B, PDE1A, SUSD1, HECTD4, DHCR24, CDK10, KRABD3, L1CAM, OCIAD2, ODC1, CKAP5, CDH17, LNX1, RGS5, CENPF, ATAD5, DUSP6, FMOD, CEP350, SOD3, PHKB, ZMYND15, EHD2, PI16, ZBTB16, ZKSCAN2, XRCC3, ATOH8, RBM6, KRCC1, HTRA4, TM7SF2, SUSD2, MAGI1, ANKRD1, S100G, PRG4, KIF5A, CELF2, ANKLE1, HEG1, PCDHGB7, CISH, SP7, CCAR1, PDZK1IP1, NSD1, IFIT1, LCAT, PLSCR4, TLR2, TASOR, CLEC2D, IKBKE, MTHFS, CARD6, SPIB, ESR2, ZC3H7A, NIBAN1, ATP2A3, TET1, MYEF2, PLEKHN1, USP18, MAP2, SAMD9L, TRPV2, IZUMO4, GREM1, NPR3, ZBTB18, FERMT3, SMARCA2, APBB2, SETD2, TXNDC2, RGL1, CCL11, ERICH3, RUNX1T1, SPEG, FGF23, CEBPD, GPR160, COL5A1, FIGNL1, CRIP2, KHNYN, SLC5A5, BNC2, MARK1, SRSF10, ZFP3, HIC1, RAB11FIP2, METTL25B, GRB14, THBS3, ASAP2, PTN, GXYLT2, NEB, AIF1, ACTA1, LRR1, AFF3, ARHGAP20, DST, POLE, INTS6L, JARID2, CD53, PHF20L1, HIRIP3, WNT2B, GARIN5A, IGLON5, ERLEC1, GFRA1, RNF6, KYAT3, STAP2, GLI1, CCDC112, RBM20, UPF2, SRSF5, SP100, PFKFB1, SLC18A1, SERPINE2, CHIC1, PPEF2, LACC1, PRELP, SHPRH, SHANK2, PRCD, MARS2, MOB3C, VCAN, CDC42EP2, MAML2, MLH3, ACSL3, CAMK1D, POSTN, SHISA8, ARHGAP27, DNAJC21, GIPC3, BTBD19, F2RL3, BBS12, METTL17, CAV1, BLM, IQANK1, CLCN1, PDE8A, SERPING1, AOC1, AHR, TBC1D9, PRSS23, NREP, CYB561, PNISR, ZFHX4, RBM41, ARHGAP33, PCDHB9, ESCO1, S100A4, TNR, CHMP4C, PIK3C2B, MEIOB, HSPA2, KCTD14, CEP295NL, GET1, CAPRIN2, RNPC3, EGR2, PARM1, LZTFL1, LENG8, AGER, NFAT5, SELENBP1, KLHL41, HNRNPD, CD34, STIL, TENM4, CENPH, STK38, LRP6, FBN1, SQLE, PRP4K, RBM26, SLC7A3, TIMP3, TAGLN, HECW2, PIM2, TCF7L1, MMP28, GPR162, S100A10, NPM2, MPHOSPH8, LMBRD2, FSCN1, PAPPA, IFT80, DOCK1, ANKRD24, ABCA4, KIF4A, STEAP4, CLSPN, ALPK1, SAMD5, STX1B, STRA6, CFP, SEPTIN4, RPP38, PCDH19, NECAB3, PLAT, NPNT, KIDINS220, BASP1, DLK2, DGKI, FBXO24, CNTD1, ABHD18, NR2F6, E2F2, TMEM204, HNRNPR, LMOD1, PPP3CA, PLEK, PCDHB8, WDR13, LCORL, KIF26B, LGALS2, CCDC152, CHD9, ZNF431, MITD1, REV3L, GLIPR1, ARGLU1, SHISA4, SLC25A40, TANK, ACTB, CAMTA2, OPN1SW, WDPCP, COMP, LPP, FBXO48, PAX8, MAP1B, PDS5B, PPM1K, ZFP57, FAM120C, RFESD, RAB27B, PPP4R3B, KLK14, ADGRE5, EEIG2, UHRF1, SBSN, CPLX2, PROZ, TLE2, RIN1, KIF14, HSD11B1, NDC80, AMIGO2, DZIP3, PCOLCE2, COL5A2, CLEC11A, PPP1R3C, LDHB, ZFP90, GALE, TMEM17, FHL3, IGIP, ZUP1, RAB39B, MUC1, RMI1, SNX32, MAP4K2, HSPA12B, DPY19L3, SMAD6, INKA2, CEP112, CERS4, NR1D1, SPRY2, RBKS, EMC2, EPHB3, EGFL8, SOCS2, FXYD3, LPAR6, HOXA2, SEMA6A, ZKSCAN4, MYL9, MICU3, KLF3, F5, HMGN3, PLOD2, RBIS, APLN, FAM161B, H2BC13, GRIN1, H1-2, ZSCAN30, UBN2, IGF2, PRR33, SMC6, HDX, SEMA4G, DOP1A, CDSN, RRBP1, PCDH7, SLC25A29, PID1, TRIM43B, NIPBL, ATP2B1, SCRN1, PLPPR3, RSF1, CASP8AP2, AKR1B10, KRT7, CLK4, CDC42BPA, SSH2, GLT8D2, EFNB3, TGFBR3L, LARP7, SLC12A2, RTL1, DALRD3, TRAF3IP3, PROKR1, MTCP1, USP16, ABI3BP, SLTM, FADS3, DCLK1, FZD5, GARIN1B, CCDC82, CREB5, ABLIM1, PCDHB15, PPARGC1A, DSEL, RGS11, SNRNP35, CHD6, ARID3B, NUSAP1, PLAC1, TMEM14A, CIP2A, CEP152, CACNA2D1, YY2, ITIH5, MTSS1, TMEM175, TTC3, U2SURP, NDRG1, CTH, FAT4, SPARC, ZBP1, ARID4A, CCN2, AMOT, PYGO1, FAM20A, CCDC9B, NKPD1, MKI67, GLIS2, IFT81, CDKL1, KRT13, RAPGEF3, SMARCAD1, MMS22L, PCDHGA2, MFAP5, SLC12A5, HOXD3, CLIP4, NPPB, SENP8, CORO2B, SGO1, LY6G5B, TTC14, FAM133B, STYK1, CD38, FAM13B, IDI1, G2E3, PIGG, GJB5, FUZ, ITGB3BP, SCAPER, EPHA2, TMSB4X, GPC4, IMPG2, COPS2, XKR6, SSB, ATP10A, MPP2, WNK4, ZHX3, ACADSB, JAM2, LUC7L2, RECK, ZFP37, EPB41L2, ADCY5, TOP2B, FANCL, HEXIM2, RANBP2, PLXNA3, TFPI, TLR3, NAA15, RNFT2, APMAP, MOSPD2, LSS, EPHA4, SPPL2B, METTL14, CNIH2, PLA2G4B, MZF1, PHYHIPL, BTBD8, ANKRD26, DGKA, MTX3, GRIA1, PFKFB2, ICE2, WDR38, FGFR2, TRA2A, OLFML2B, ODF2L, SULT6B1, RADIL, EFNA5, SSC5D, CCNL1, ODR4, DEK, OSMR, TRIP11, CDHR1, ZC2HC1A, TSPAN7, ZFC3H1, LRRC45, LRRC17, ADAMTS14, SNED1, SPX, BCDIN3D, ITGB4, EIF4G3, EBF1, LFNG, SLAMF8, VLDLR, NUP210L, STK3, HEMK2, JRKL, RBMS1, FAM156A, CFAP46, PCM1, TGFB2, PDE1C, CBS, PIGN, WNT5A, ZFP62, CXCL12, ANK2, HACD4, ODAD1, PTK2B, GJC2, LMO7, POU2F2, SUGP2, TTK, MEIS1, IKZF2, CEP41, PCDHB10, MYO1G, KNL1, PPM1E, UPK3B, KIF24, RNF141, CDO1, COX20, ANLN, MBLAC2, NTN3, BMPER, RFX2, UROC1, RAB32, CCDC73, APOL6, PCDHB16, EGR1, ANXA6, BBS1, BAZ2B, BIRC5, XKRX, CCDC62, CFAP97, CHST3, ELMO3, IGSF9, RBL1, UVSSA, SLIT2, PCMTD1, SOCS3, FANCB, ARSJ, BAHCC1, UPF3B, KIF20B, DDX46, SFXN4, ABCC3, TMEM67, ATP10D, RAPH1, PDSS1, AKAP11, NEK8, SPATC1L, PNMA1, COL8A1, AHDC1, CASP12, LBP, HOXA3, RBM4, ATP7B, RBM25, NRG1, PLCB4, DRC2, TMEM184A, NFATC2, SOAT2, GBGT1, NES, FAM227A, OVGP1, CCP110, SEC16B, KLF6, COBL, ARAP1, GBP4, RAD50, JADE2, CCN1, ADGRG1, CLK2, GHR, HAGHL, MBNL1, ARHGAP26, CEACAM1, ECSCR, ECT2, MASP2, RND3, BBS10, DDX60, CCNYL1, ARHGEF6, RMI2, CPT1B, EPB41L5, MAGEF1, RASL11A, DDO, TSPYL4, MAF, RECQL, CELF3, MEGF6, MUTYH, CCND2, DCN, ATP6V1G2, SETD4, ISG15, ATP11C, PDLIM5, TRPM6, ZMYM5, TRO, GABRE, MT-ND5, PPCDC, ADCY1, ROR1, SYCP1, BBS4, LIN28B, ADAM22, PEX11G, GIPR, STAT1, SAXO4, TRABD2B, ABCA9, RBMX, E2F7, PDZD2, P4HA3, GNG8, GPR173, FOXRED2, SAP25, DDX10, IFI44, PRRX2, ADAMTS10, MAN2A1, FZD4, CHML, GPC6, NUAK2, GPR75, FHL2, COL3A1, SPATA33, TRIM8, CELA1, AGBL3, MVK, SLC17A9, RSRP1, TMSB10, RTL5, MEIS2, SRSF11, CCL2, SLC4A4, CELF5, RESF1, H2BC4, SLC7A1, AKAP7, CLIP1, WDR5B, ERCC6L2, MTURN, EPHB6, LAMA5, SPATS1, PYROXD2, GRAMD2A, AGAP2, THSD7A, ETAA1, SERINC4, MROH6, TAF15, NR2F2, SULT1A1, AFAP1L2, ATP1B2, ADGRA2, OSR1, RWDD3, NOX4, CSPG4, MT-ND6, RNASE10, COL17A1, CD248, CAVIN2, POLM, LAMB2, LRRIQ3, IKZF4, CARNS1, FAM135B, GEN1, MID1, MIOS, COL11A1, SMC1A, GSTT1, SEPTIN11, ULBP1, DZANK1, CEP170, RYR1, CARF, ARHGAP18, ARHGAP11A, PCDHGA12, EXD1, CR1L, DENR, REXO2, PER2, KMT2C, CCDC74A, INPP4A, PRR22, NAALADL1, PARPBP, THSD4, KIN, SPATA20, PTP4A3, NUCLEOLIN, TMEM184C, CC2D2A, NHSL2, DUSP8, BMAL1, KRT19, IL3RA, FAM43A, DCHS1, HOOK3, ELOVL6, TRPS1, IFITM1, NPFF, SPRY4, APLP2, MDFI, SEMA3C, F2RL1, SPNS2, SMC2, VCAM1, AACS, RAB37, RAB27A, RPS6KB1, CCNL2, PPOX, PTK6, MAB21L1, RBBP6, ACTN1, KLHL28, C3AR1, TNMD, GPX1, ARMCX4, HUWE1, EDN1, PPIG, OGN, SLC4A3, PPIL4, SLC25A27, HPX, HMMR, PURA, COL2A1, CXCL17, CDC6, GPHA2, GRPR, MANEA, SCN7A, MSRB3, TUBA1A, DACH2, PCDHB14, PAM, ADAMTS6, KIF15, CUBN, NOL7, EFR3B, INO80D, MEGF9, ZCCHC18, CEP295, ZFP14, TOR4A, MTMR7, MXD3, MGAM, FST, CATIP, CAMK2B, ZBTB32, PALM3, ADAMTS15, ZKSCAN3, PDCD4, MFSD2B, TNFAIP6, JAK3, ARL14EP, SELENOP, MFN1, HAS1, RFX3, SERTAD4, H1-3, TMEM86B, UBXN2B, BTBD6, STXBP4, SLC35B3, RARRES2, SYNE2, ITFG2, SLC35F3, CENPT, SLC2A13, SYT12, SSBP2, ISM1, LIFR, EMC9, IKBIP, CNGB1, ZFYVE16, HNRNPA1, PCDHGA8, GLP2R, KIZ, KMT2A, UBTD2, MARCKS, TSSK1B, CSPP1, FAT1, LMCD1, FOXM1, MAP3K15, ZFP28, IL11, EFCAB8, TNFRSF18, MAT2A, P3H3, PLXNA4, TMEM220, TK1, HOXA4, H2BC6, FHL1, FNDC7, CFB, CAPN11, TCF7L2, PRIM1, FADD, RAB36, FOXL1, LARGE2, IGSF6, CD2AP, FAM111A, THY1, RGS20, UTP14C, AMOTL2, ITGA2, CDK6, CP, DPYSL3, IGFBP7, CCND1, PRSS27, CD80, GBP3, LEO1, SLC7A5, SLC10A7, ANKRD35, RGS2, ID3, GPR135, SERPINC1, VEPH1, HP, TYW3, PODNL1, NOL4L, LRRC56, CCDC39, NOD2, STARD10, ANKRD13D, SPTBN2, CPEB2, CSF1, CDC7, PTGER1, TYMS, ZDHHC9, CCDC89, JMJD1C, PREX2, SH3D19, CPA1, LOX, TMED5, ZZEF1, VAMP2, S100A16, S100A11, RAD54B, ZSCAN26, TMTC3, TICRR, SDSL, SPARCL1, ASPM, ADRA2A, CBX5, GOLGA1, HES1, ZBED6, SAT2, RRM2, PCDHB12, RBP1, PLEKHA6, DNTTIP2, RSRC2, CCL17, HAUS3, OGT, S100B, SREK1, FILIP1L, STXBP3, TRDMT1, GUF1, GNG2, HOXD4, MYH10, TNNI1, ADCY7, ARHGEF25, DOCK4, BCLAF1, MED13L, PHIP, PDZD7, ARHGAP29, IL4I1, SKIDA1, LSP1, SCN10A, LNPEP, MTRF1L, NANOG, SPON1, PBRM1, TET2, STC2, GGT5, EHBP1, NSRP1, CDC42BPG, TBC1D31, DNAJC2, SSBP3, ACCS, FBXO5, PRC1, MAPK12, RBP2, CSGALNACT1, ANKRD37, HNRNPH1, DBT, CTBS, TMEM154, KIF11, HNRNPM, RASGRP3, SRRM2, RANBP3L, YPEL4, TBX6, DCHS2, PIEZO2, DPF1, SOX11, SMARCA1, ADAM32, CDC42EP3, RP2, NFIB, HOXA1, RFX1, BCLAF3, ZAN, GRK4, SHCBP1, TAF9B, GJA5, FCHO2, CCDC184, ITGA1, PLAU, DHFR, CX3CL1, DDIAS, PRX, BRCC3, KNTC1, HNRNPA3, STYX, CCDC34, POLE2, CCDC122, KLF12, MORN2, DEPDC1, PEAR1, WFDC12, FBXL2, NEIL3, LBH, ERBIN, CRIM1, SLC15A3, PMS1, TPR, AMN1, ADAM12, ACAT2, ANKRD44, FGD2, SVEP1, FAM161A, CCDC191, DLK1, ARHGAP31, HSPA12A, FAT2, ABCC12, N4BP2L2, SH3RF3, ME3, STX16, TBC1D8B, PSIP1, CRIP1, PLA2G4C, CYP51A1, SETBP1, HSPG2, BMAL2, IRAG1, HBEGF, TNFSF13, BRWD3, PRUNE2, TCF19, APOD, CBLN3, DRAXIN, CAPS2, TNRC6B, MYCBP, MRPL42, PTPRF, SWT1, ECHDC3, DPT, MSI2, EXOC3L2, UGGT2, MLLT3, SCX, BST1, DOK2, DENND6B, PPWD1, HRH2, ICA1L, ANXA1, TTYH1, CYP2S1, SLC5A9, CD33, SENP6, MPDZ, JAG1, MASP1, PTPN13, CCDC138, GNAQ, RAB30, ADAMTS9, TIA1, PRKG2, RIPPLY1, BCKDHB, SVIL, DUSP22, P2RY6, TOP2A, PCDHGB1, MIA2, MXRA8, ADGRD1, SLC25A23, CACNA1C, LEKR1, CFAP210, FXYD1, STAG2, LGI4, CCDC148, FAM107A, H3C14, ABCA1, ADAMTS5, FAM229B, ADM, KRT10, GPR85, MAP2K6, LTO1, RASL11B, ZFPM2, DENND2D, SPRY1, MYADM, IFT74, CKAP2L, PLD1, SLIT3, LDB3, DIAPH2, IL1RN, EPM2AIP1, MPHOSPH10, ADAM19, TAF1, ID4, NFIA, TIAL1, SSC4D, SC5D, OAZ3, HYCC2, CDKL2, CAPNS2, DRP2, SDR39U1, MIS18BP1, PRPF38B, PLEC, NSDHL, ACACA, NAALAD2, TSGA10, LRCH2, SMC5, DNAH17, CALML4, MCAM, TMEM119, IGFALS, OSR2, PIBF1, GLYCTK, GOLGB1, SDCCAG8, SV2A, TLCD3B, MATR3, FER, SELENOW, NRBP2, KIF18A, SLC16A6, SYNE4, EGF, SCAMP5, AKAP9, TEKT2, APC, BRAF, PLAG1, OFD1, SORBS2, SLC68A1, UBASH3B, ZC3H11A, TENT5B, REP15, SGSH, RGS8, LRRCC1, PLK4, CALCRL, FGF7, CDC27, LCA5, ZYX, PON3, PRSS22, CCDC174, ARMC2, GP1BB, SPATA24, MTERF2, SLK, AK5, TNFAIP3, BCL2L12, ERCC6, CWC22, EFNB1, NFIX, MIA3, GFRA2, CCBE1, LRRC55, CDC42EP1, PERM1, EPRS1, MBD4, SZT2, PBX1, LETM2, TMEM44, PRDM11, DYNLT3, N4BP2, ALDH4A1, LRRC4C, TEAD1, NKTR, MSH5, IVNS1ABP, TPM1, DHCR7, CHST12, MAST4, SLC46A3, CLCN6, XK, MYO15A, CCDC8, DDR2, ZFHX3, CXXC4, ATRX, GAS6, FABP5, PAXBP1, TM6SF1, PTGER4, GPER1, SCRN3, CALHM5, LLGL2, SMAD9, CFAP251, NOTCH1, NOD1, PLCB1, GREM2, ETV1, PCDHGC5, THPO, GRIN3B, DAAM1, ENO3, BRCA2, BDP1, TRIM68, ACTA2, PKNOX2, PRPF40A, HAS2, ZNF260, SFRP2, KIF21B, SYNGAP1, GFI1B, NOP58, DUSP15, RNASEL, MYLIP, ITGA11, HNRNPA2B1, DQX1, CYP11B1, TXLNG, ATG16L2, KRTCAP3, BOD1L1, PIGB, CNTLN, CREBBP, FANCA, EIF3A, GDPD2, SMIM10L1, UNC13D, ITIH2, NXF3, INPP1, PWWP3B, ALDOC, NOVA2, KTN1, ELAVL2, CLMP, RBBP8, SPTBN1, ERG28, RND1, PIANP, SHROOM3, OMP, IGF1, USP2, EPAS1, USP48, PDE4B, FDPS, PHKA2, RASA2, P2RX3, POLK, YEATS2, COL6A5, MYSM1, CCL7, CASP14, CFAP36, METAP1D, RAC3, SH3KBP1, KCNN3, MTHFSD, MOGAT2, ESCO2, APC2, RCCD1, TMF1, ARNT2, SEC14L5, CACNA1A, EPB41L4B, SPOCD1, BICRA, MPP7, SLC18A2, PCSK6, PKD2, COL4A5, PCYOX1L, PIDD1, COL1A2, VGLL3, GSE1, SLC1A3, PGBD1, LIPG, RBM39, NAPB, SMIM40, ADGRL2, TRIL, GAS2, OLFML3, IRS1, CDKL5, RO60, GNB4, FSTL1, TMC3, MN1, PLP1, ANGPT1, IQGAP3, SCFD1, PROX2, TNC, SPRED3, KLK10, CPAP, NOG, PLEKHG2, SLC35G3, ADCY3, FHIP1A, TASOR2, CENPK, BPTF, SMC3, ZNF296, COL27A1, TLN2, ITSN2, CEP95, SHANK1, PIGH, TIAM2, CFAP69, STARD13, GSAP, PITPNM3, ZCCHC3, PCDH18, TBXAS1, SYNE1, GCC2, EDNRA, CSF2, ATP1B1, NPY4R, TMEM95, THBS1, DNASE1L3, CENPC, MMACHC, APOBEC1, PAPPA2, PI15, CRISPLD2, UROS, SELENOT, PLPP3, SPIRE2, SH3RF2, SLC9A9, ETV4, TEX9, EMSY, NTRK3, CCL20, XXYLT1, SEC63, TAS1R2, RNF207, CARMIL1, MEGF10, MACF1, FANCM, ADAMTSL2, DNAJC30, TAOK1, EML6, HIPK4, PEG3, SKA2, PIK3R1, WARS2, TLR6, PRRC2C, SLX4IP, FGF2, CARMIL2, SYCE2, BCL2L15, SLA2, TPPP3, LRRC32, CLCF1, DPEP2, ATPSCKMT, PPL, ZBTB42, ZBTB26, KCNK3, GGN, DOCK11, TNFRSF25, MYOM1, MAMDC4, PPP2R3A, TRPV1, MMP9, HNRNPU, OSBP2, KCNK4, DMPK, MNS1, SCLT1, FGFBP3, AGAP1, PPIP5K2, HELLS, HOXC13, GNAO1, STX11, TM6SF2, CLK1, FBXO11, PRPF39, ULK3, SPP1, ETV5, MAP9, COL6A2, PTX3, SLCO2A1, CD44, H2BC8, TMEM278, IFIT3, LGALS4, RB1CC1, TG, MUC2, PON2, ATP6V0A4, RDH10, MYBL1, SH3BGRL, RERG, PYROXD1, CCDC167, BNC1, ADGRG6, MAP4K3, ZBTB37, RAD51AP1, SIRT4, GALNT18, OMD, DNM3, XPNPEP2, TYW2, FMR1, FLT3LG, CEP83, STK40, PCDHB13, EFNB2, SEC62, PNLDC1, NCAM1, CYGB, TRMT13, KRT15, TRPV4, SLC35G2, ERRFI1, SPAG1, GEMIN8, SLC39A13, AGTPBP1, CEP162, SLC38A6, AOC3, TMEM191C, ABCB11, TIAM1, ADAMTSL4, BRWD1, WASHC4, BRIP1, ZKSCAN8, PHF19, PCYT1B, NR4A1, GPC3, SLC1A5, SCUBE3, ZKSCAN7, TM4SF1, CCDC186, BRD3OS, KRIT1, GGT6, ENDOD1, CENPQ, ADAMTS12, HGF, BCL2, RINL, FMN1, RNF213, CNGA2, GPRIN3, TEK, TIPE1, HDGFL3, LAX1, LRP2BP, SASS6, PIMREG, LMO4, CXCL1, NEMP2, ANKRD12, IMPACT, CSRP1, UTRN, GPR68, TRPM5, NPAS3, WRN, ARHGAP4, NHSL1, RBM4B, DENND4B
